Paper: PMC13542327
Gene lists read by software from the paper's tables and supplementary files (Rummagene). Names were converted to human gene symbols, whatever the organism studied; row order is not kept.

Column: v1.xml-TABLE_1-Gene_symbol; v1.xml-TABLE_2-Gene_symbol
Genes (14): COCH, WNT16, KANK4, ATRNL1, FGG, SERPINB4, ABCA13, MSMB, MOXD1, ATP10B, KCNA2, FCGBP, SERPINB3, FLG2
